Gene lists read by software from the paper's tables and supplementary files (Rummagene). Names were converted to human gene symbols, whatever the organism studied; row order is not kept.

Genes (67): AASS, ACAD9, ACE2, ADAM9, ADAMTS1, ALG11, ALG8, ATP6V1A, BRD2, COMT, CTSB, CTSL, CWC27, CYB5R3, DDX10, DDX21, DNMT1, DPP4, ERMP1, EXOSC8, FKBP10, G3BP1, GFER, HDAC2, HECTD1, HMOX1, HS6ST2, IMPDH2, LOX, MARK1, MARK2, MARK3, MDN1, MIB1, MOV10, MYCBP2, NARS2, NDUFAF1, NDUFB9, NEK9, NEU1, NGLY1, NSD2, PCSK6, PITRM1, PLAT, PLOD2, PPT1, PRIM1, PRKACA, PTGES2, QSOX2, RAB10, RAB14, RAB5C, RAB8A, RALA, RHOA, RIPK1, RNF41, SIRT5, TBK1, TCF12, TMPRSS2, UPF1, USP13, USP54
Column: ijerph-18-03005.nxml--Gene_Name
Caption: human or coronavirus origin were extracted, and their relevance to COVID-19 was then analyzed. **Table 4**  List of coronavirus or human proteins extracted from the final model with high relevance to COVID-19 with protein description, gene name and covid-19 bait informationACE2NARS2ALG8EXOSC8PITRM1NGLY1ALG11TMPRSS2PCSK6MDN1ERMP1QSOX2HECTD1USP54NDUFB9NEU1PRIM1CWC27NDUFAF1AASSFKBP10ATP6V1AMOV10TCF12TBK1DDX21DDX10UPF1ACAD9ADAMTS1GFERRNF41ADAM9PPT1LOXMYCBP2CTSLCYB5R3NEK9COMTMARK3HS6ST2MARK2RAB14G3BP1RAB10MARK1RAB8AUSP13RAB5CPRKACAPLATPTGES2BRD2PLOD2RALADPP4NSD2MIB1CTSBRHOASIRT5DNMT1HMOX1IMPDH2RIPK1HDAC2

Paper: PMC7998313
